Source: Rummagene, which extracts columns of genes from supplementary tables. Genes are given as human symbols even where the study used another organism, and not in the table's order.

Genes (635): TFIP11, NTRK2, EIF2AK4, PARVB, PWP2, XRCC6, EZR, EPHA2, MTIF3, TIMP3, POLR3C, PIH1D1, NUP188, DAB2IP, TRPC4AP, PTPN1, MED24, DDB1, RHOC, TEX264, SCYL1, EIF4A1, PRMT1, ASB13, KRI1, TP53BP1, GPN3, RFXANK, RASA3, PER3, PAXX, ILF3, RXRB, RPLP0, PTPRA, RNF113A, DDX5, FLNC, VPS39, JUN, EIF3G, INTS11, CCND3, UBE2J2, NKD1, HACL2, TTL, FZD4, RACK1, FGFR1, YKT6, TIMM13, QSOX1, HABP4, TCERG1, DDX23, PSMB4, PLCG1, PPP1CA, RPRD1A, MYBBP1A, CTCF, PKN1, UBXN1, EBNA1BP2, UBA7, ABLIM1, AEBP2, DCUN1D4, SEC23IP, PELO, GADD45A, VPS18, SNAPC2, TSFM, VPS16, FLT1, HNRNPM, HYOU1, ERBB2, ZSWIM7, RIOK2, EGR1, ABCF1, WNT2B, RPS9, ITPR3, RNF40, GRWD1, TUBA1B, HEXA, MTA3, CACNA1C, DOCK1, ISG20L2, PCID2, TP53BP2, PSMC1, TRIP10, ITPA, LRPAP1, PSMD8, P4HB, SGIP1, USP30, TCEA3, PHC2, NAT10, POLR1E, EIF3D, OTUD7B, RGPD1, FOXK2, SLC25A3, ING2, KLF4, RNPS1, THOC6, APH1A, HERC2, ALDOC, TRAF2, H2AJ, MAP4K5, SLIT2, TRAPPC10, RPL8, GGA1, TRIO, CYTH1, NRIP1, RAF1, FLT4, STUB1, RNMT, NELFB, ADAM17, EXOSC8, LAMTOR4, NLE1, DHX9, SEC16A, EPAS1, KDM1A, BUD13, SUPT6H, MMP14, ATAD3A, NELFA, EPC1, KIF1C, SPRED1, LMAN2L, RCC2, SREK1, NDUFS8, LAMA4, XPC, HES1, TNFRSF14, PUF60, TAF1, NDUFS6, TRAK1, BTG2, JOSD2, POM121C, ADCY4, MPHOSPH10, PLEKHO2, NOTCH4, TARBP2, PSMB10, AAK1, TUBA1C, SQSTM1, VPS11, TRRAP, DAXX, DHX32, COPZ2, SOCS2, PSMC6, ATXN7L3, ARHGEF15, VPS28, HDAC3, RGPD6, RAPGEF1, VLDLR, RBM19, TUT4, PDXK, CCT8, CSNK1D, ERCC1, TUBB2A, AFG3L2, KLHL21, INO80E, CCT4, FBXW5, SENP3, CDK9, SNRNP70, PARD3, SUN1, CHMP1A, NCALD, BUD23, SMURF1, GAN, MFNG, FAM20C, NDUFV1, CLCN6, CNOT1, TAP1, RRP7A, UBL4A, EIF2D, CUL1, CD8A, NCKIPSD, CCT5, HMOX1, PPP1R12C, PSMB1, PVR, IER3, ESF1, CANT1, HECTD1, MAF1, PPARGC1B, CRTC2, F2RL3, ARFGAP1, SNRPA1, DCAF5, LAMC3, MCM7, DCAF13, ELAC2, CCN2, MARK3, POP5, PPP1R12A, SRSF5, RGS3, IPO8, MYC, PTCD3, GNG11, ABT1, SRSF7, EFNA1, MDC1, SPG7, SNRNP200, UBR4, MRPL28, SLC25A6, EPOP, DYRK2, POLR2D, MBIP, TGFBR2, HBS1L, URB1, JAG1, TOE1, RANBP10, STN1, CSNK2A2, SH3D19, ZRANB1, TSC1, GAL, XPO5, LAS1L, HSPA8, WDR43, FAM32A, BAP1, SMAD7, HNRNPH1, TRAF5, CBX7, CHLSN, RASSF1, PPP3R1, WDR74, GCFC2, TRIB3, EIF4E2, LAMA2, UTP20, ASXL2, TUBB6, TNIK, NOP16, RFC1, ITGB3, XAB2, MAP2K7, KLHL42, DLL4, SF3B5, UBB, DLL1, KIF3B, PQBP1, PARP2, UTP6, CYC1, CSNK1A1, NAA38, BCAR1, UBC, TUBB4B, TUBA1A, WDR75, TMEM208, CENPT, PXN, PACSIN3, NOC2L, BYSL, FBXW4, SURF1, PACSIN2, FBH1, RPIA, ZRSR2, PLXNB1, CWC22, ACTN4, OXCT1, RPL18, GRB10, VPS37B, PPP1R3C, DDB2, AMFR, CD2BP2, RNF144A, ANAPC11, FLNA, KAT5, INTS10, RNF168, NSUN4, RPS19BP1, UQCRC1, RUVBL2, CTTN, EPN2, EDC3, SEC23A, CCAR1, ZMYM2, LDLRAP1, GAS6, AKAP13, FBXO9, EDNRA, FER, RPL13, TUBA4A, PPP1R14A, NOP56, NR2C2, RPSA, ZNF133, RRP1, PSMD4, ZSWIM8, ATP2A3, NEK7, UBTF, DDX42, DTX4, MPRIP, ASB1, PCGF3, REV3L, MT-CO1, ASB8, FOXO4, EGR2, ARHGEF7, A2M, CCDC86, SURF6, HEXB, RNF185, USP22, KIF22, PMPCB, PSMD6, IDH2, LAGE3, ENTPD6, AFF4, NFATC4, TOLLIP, LSM7, USP7, NCAPH2, MAPK11, CRY2, DNTTIP1, VPS8, MFAP1, CWF19L2, MPLKIP, PSMC5, SPHK1, KMT2A, RNF152, KSR1, TSR1, RPS5, CAVIN1, RGPD2, USP47, PSMD2, EPHB4, MAP3K14, NFATC2, ACO2, PDGFB, DDX39A, GNA12, LRRC47, TNFRSF10B, MAPKAPK2, EIF3L, KMT5A, MMP1, PHPT1, SOS1, CTDP1, ACTR1B, OTUD3, GTF3C5, SF3B1, PSMC3, PPP2R5B, CALR, PPIH, CAP1, BAZ2A, GRPEL2, TSSC4, SMG5, EXOSC7, BIN1, SLC25A4, DPH7, MTA2, SAE1, LAMB1, FHL1, ARF5, ZNF622, EIF4G1, MEIS1, AFDN, CCND1, EIF3B, MAP2K3, DDX56, PSMD7, RPL3, MRPL11, MADD, HDAC7, TBP, SLC25A44, ACVRL1, TMT1A, LMOD1, INTS3, BMS1, PTPN13, GPD1L, RNF4, MAPK9, PCBP1, NSD2, ENO2, SFN, HNRNPAB, ODC1, KLHL3, CUL9, ZFAND2B, MBD3, MRPL44, PDIA6, TGFBR1, RBFOX2, NOD1, THEM4, THBS3, NLRP1, CTPS1, CCR7, LMNA, UTP14C, LRRFIP1, IMPDH2, TIMM44, LRIG1, RCOR1, NELFE, GSDMD, CPSF7, TRMT61A, ASXL1, GNL1, GUCY1A2, SPARCL1, MFGE8, SHC2, PRPF6, PUS1, SMC3, PIAS3, ASB6, MED15, TNIP2, PIN4, EED, SYT11, ENG, ETS1, MFN2, SKIC2, GRB7, NFRKB, EFNB1, RNF25, BBS4, NOTCH2, TWF2, STAT5A, GAK, MT-CO3, TEX10, RAPGEF3, PJA1, GGA3, GNL2, MEF2D, CKB, ABLIM3, AKT3, IFT43, DPH1, SYNE1, DLST, GATA2, RRP12, GNA11, AP2A2, PDCD11, PER1, S1PR2, ADCY6, MT-CO2, NR4A1, DPP7, NOP9, SH3RF1, EEF2, SNAI1, PDGFRB, CKS1B, ZNF451, EDC4, OS9, ARHGEF25, PPIG, CDC37, IST1, BAIAP2, RPL36AL, FOSB, RANGAP1, GUK1, CENPC, MRPL55, LIF, PAN2, NDUFS2, NOL8, POLDIP3, FOS, FBXO31, PTP4A3, STK40, GPR68, HARS2, SUGP1, STAG1, MRPS2, POLR3GL, E2F4, RGPD4, NPR1, RGPD3, RPS28, MMP10, RCAN1, NOP53, RPTOR, TUBB2B, HMGXB3, HIF3A, NDUFAB1, VWF, DPH2, COX4I1, SGTA, GTPBP4, SPOUT1, ING5, SAFB, TNS1, DNMT1, METTL3, TRPC6
Column: 41598_2021_86002_MOESM5_ESM.xlsx-All_tissues-Unnamed_8
Caption: and the number of associations connecting members of different clusters to each other (Fig. **4**)  Supplementary Information 5

Genes (1386): MIS12, COL26A1, EPB41L1, MT-ND2, MYL6, MSH6, RPA3, DNAH2, ATP6V1H, RAD17, TSFM, GCFC2, APOE, SPDL1, LRR1, PTPRF, DDX18, MGAT4A, TRIM36, FTL, PDLIM5, PTPN3, PKP2, TLR4, POMP, DYNC2I1, OCRL, AR, POLR3B, SNX5, HAUS8, CTSL, PROS1, RIOK1, CDC73, ACOX1, APTX, USP9X, CD2AP, C1orf116, SDHB, CDKN1A, VAT1, CLDN18, HECTD2, COMMD1, NINL, UTP6, LAMB3, RRAGC, WNT2B, NR2F2, MT-CO3, MRPL13, SNTB1, PSMC4, MT2A, MARCO, WAPL, CSTF1, AHI1, WNT4, MUC1, MMP12, IFT43, EGFR, SNX9, ACOX2, LPAR3, NTN4, UTP20, ACBD3, COPS5, SHC3, CLDN10, IFI16, SRPRB, MTCH2, RPS27L, SERPINB3, LAMA1, SRRM1, KRT18, CLDN16, NCKAP1, AKAP5, PPIL4, TFF3, TRMT11, SERPINB4, METTL14, S100A2, RAB9A, EHD4, ACE2, PARVA, DSP, DAB2, RPS24, RPL11, FBXL2, CWC22, DNAH5, SDC2, COMMD9, PRKAA2, MUC7, CSTF3, TAX1BP1, ARHGAP32, BAZ1A, POLR3K, FERMT2, DNAH3, RPL7A, KRT8, COX6B1, INIP, FCER1G, FAM217B, LSAMP, ASS1, COMMD2, SUMO2, PTK2, COX5A, ARPC1A, VPS33B, ATP5MK, INTU, NMB, RNF6, RPL41, FGFR2, GINS3, PI3, IFT56, TJP1, EXOC6B, DNAJC8, SDHD, IL1A, CSNK1G1, RHNO1, COL17A1, NMD3, TULP4, RPL27A, FOXA1, ITPR2, RPLP0, TDP2, GMNN, XRCC4, CGN, NUDT19, PYM1, TAF3, BRCA2, USP25, C2, COX7B, TRIM6, KRT78, CDC26, B3GNT5, RCL1, LEO1, IFIH1, CXCL10, SCCPDH, WASHC4, COL1A1, PSMB5, KRT6C, LZTFL1, CXCL12, SMARCAD1, RPS7, UBE2D3, GK, HSPE1, NDUFB9, ABCA1, ULBP2, UTP18, MT-ND4L, SKIC8, NPW, ACOT2, LIN54, MRPS30, MRPS12, MALSU1, TRIM32, RNF2, COG6, XIAP, MID1, CKS2, SFTPA2, GOLIM4, PLA2G7, CISD1, ZNF22, ARHGEF38, RPL21, BRCA1, ARHGAP15, CEBPB, SBF2, NUP54, KRT6A, HLTF, RPS3A, POLR2F, LAMTOR2, RABIF, ARFGAP3, GBP3, SGO2, PPARGC1A, PERP, SOCS6, MSH3, FNIP2, EBNA1BP2, CENPW, B3GNT3, BTRC, PHAX, UBE2D4, TNFSF10, HMGCS2, ADGRF5, COX7C, NRIP1, ARHGAP18, BOD1, KRT17, TUBB, WDR19, MUC20, SHC4, ESRP1, PLPP3, CCL20, EXOC5, ARIH1, MT-CO2, UBE4A, RPL6, RNF20, KRT7, ATP6V1E1, MPV17L2, CYSTM1, ERBIN, COPB2, NSMCE1, GALNT12, TPM4, AGPS, MED19, SF3B6, CCL4L1, CCDC92, FABP6, SNAPIN, RPL23, MRPS14, RAB7A, DDX19B, APBA1, BRI3, UTRN, GNG5, WSB2, DSN1, RPL19, RAB12, MT-ND4, FAT1, NACA2, PCOLCE2, CDKN1C, FBXW10, SSB, COG5, RO60, CCL7, ATP5MG, PKP4, TRIP10, FPR3, MT-ND5, SEC61G, RAB40B, PEX13, RPL12, NDUFB6, RPF2, RSF1, SRP14, CYSLTR2, ZCRB1, TIPRL, WRN, WDR36, RAN, RPL22L1, CD52, UBE2G1, DOCK4, EIF3CL, S100A7, RIPK1, MUC5B, REV3L, NSA2, CASP8AP2, DCUN1D3, USP14, RNGTT, KPRP, THRB, ATP5PF, RPL28, IL1RN, BLNK, TNS3, MLLT3, GOLM1, TRIM2, MED11, ARCN1, C3, GPR65, SPRED2, BAIAP2L1, ANAPC10, MMP10, RPL30, CRNKL1, MRPS18C, HECW2, ARHGAP6, TMEM126A, NUP93, MRPL40, RPL35, MNAT1, ATP6V1C1, RPL37, GNAL, CSNK1A1, ITGA10, DLC1, MUC13, ITPA, RPL31, CLASP1, SPRR2E, AK6, CPSF2, ARHGAP10, ORC3, MT-ATP8, UBE2V2, COX7A1, GTF2F2, TMEM216, ZWILCH, GOLGA5, CENPQ, LAMB1, DNAJC17, DNAL1, RHOU, RIN2, KLF5, USO1, POLR2I, PDLIM3, VAMP8, MPV17, RPL38, A4GNT, IL36RN, ME3, PTP4A1, GTF2A1, SNX18, MEP1A, MMP7, VPS26A, MSLN, CEP350, NDUFB7, MGA, LILRB4, RPF1, TFRC, CPSF3, IL5RA, ANAPC13, HAT1, INTS2, RPGRIP1L, SNX2, PPP2R1B, RBM24, RPL14, YES1, EPB41L5, DNAH10, CLDN12, TAS2R13, CHCHD1, SKA3, TAB2, AFDN, RBL1, KRT80, EZR, SMC2, GBP1, CD59, SMC1A, MRPL34, NR1H3, RSPH3, EGR3, CAPZA1, PLAUR, PUM3, RAB13, RAB20, SMAD5, ISG15, CEBPZ, BCCIP, MRPL36, TTC27, C1QC, ARHGEF16, OASL, NEIL3, ZNF638, SMKR1, EEA1, MYL12B, FAF1, TNPO1, EPS15, CTSC, RGS1, NLK, VPS41, PSMD5, IRF6, TNS4, PRDX1, ATP5MJ, CASP4, NSF, SFTPD, AFF4, FCHO2, LNX1, KGD4, PPP2R2A, MLH1, COL8A1, WAC, CD68, ANK2, ABI1, LIN7C, VAMP3, PFN2, EPAS1, CDC6, DNAI1, RPLP1, KRT19, IFT74, PARP14, DNAI4, RB1, ELAC1, APOOL, RARB, TFAP2A, DCUN1D4, PLCB4, RIMS1, UBE2C, DYNC2LI1, ERRFI1, SSPN, C1D, KLK13, TRIO, NSMAF, COG2, PROCR, GTF3A, SPIRE1, TNC, TAS2R30, PLD1, ATP6V0A4, BRCC3, MED8, AURKA, MRPL19, RPTN, ELL2, PPP1R10, ARPP19, SAV1, ARHGAP11A, FZD5, SFTPA1, KMT2E, KRT16, KCNJ16, RAC1, AQR, PSCA, WBP4, RFFL, POLR2K, RAB25, CCNE2, EXOC1, CENPL, NDUFB2, FBXL7, SGCE, EFNA1, SNCAIP, EHHADH, ATP5PO, TRIM69, IFIT2, SNW1, PTRH2, CDK14, IFITM3, ATP5PB, PSME4, ANXA2, BBS10, DYNLRB2, RSRC1, TUBG1, MT-ATP6, EPB41L2, FBXO34, CEACAM7, THRAP3, MRAS, SRP72, DIS3, OLR1, AMOTL1, TRIP13, MRPL20, KCNJ5, BTBD1, KRT5, KRT23, GCNT3, CCL4, RAB22A, ZSWIM7, PDCD1LG2, UQCRQ, BTF3L4, RTCA, AK4, SIPA1L2, NDUFV3, IGF1, HLA-DPA1, MME, BPTF, MRPS23, NDUFS5, RPL9, CEP70, KIF24, MYO6, NDUFA1, PSMD14, NBN, CEACAM5, TBC1D8B, HOMER2, CDC27, RPS27A, ICE2, FOLR1, RBX1, NIPBL, NDUFS3, HLA-DQA1, YAP1, HLA-DQB2, BDP1, HCAR2, OTOA, GOSR1, FN1, CASP7, RPL36AL, DSC3, ERCC8, SDCCAG8, RASAL2, CKAP5, BCAS2, ITGA3, HSP90AB1, PPIL1, FNIP1, UBE3D, CREB3L1, BNIP3, EXOSC1, DDX10, MET, MGLL, CEACAM1, CUL2, SHOC2, ELOA, FGFR3, UBE2L3, STIL, ARHGAP44, MRPS16, IWS1, SPARCL1, SYNJ1, GNG12, NEMF, EIF3C, TCTN2, RPP30, CDC37L1, RPS27, EIF2B2, MRPL50, TAF13, PICALM, PSMB8, PIAS1, SPRR3, APOC1, UQCR11, SNRPD1, TCEA1, SERBP1, AKT3, LYPD2, NOP10, NABP1, IPO8, LSM3, ZC3H6, P4HA2, NDUFB3, NDUFAB1, RSL1D1, WNT5A, DEFA1B, MUC4, ITGA2, NGEF, DSC2, TCF7L2, SP110, MRPL46, GBP6, GM2A, RGS22, PIGR, ERBB4, TNFSF11, VANGL2, PPFIA1, ATP5PD, RSPO3, ATP6V0D2, NEK7, FCGR1A, EGLN1, ITGAV, CRK, FKBPL, TRIM14, RAP2B, PRDX3, MRPL35, EAPP, PGM5, SKA2, PPID, MT-CO1, DYNC1I2, RAD51AP1, DDX1, DCAF13, PJA2, MTMR2, MRPS33, PTPRO, CHEK2, PDGFC, ADAMTS19, KDM6A, LEP, ERI1, TRIM29, RIF1, ZC3H13, ECH1, CDK7, RPS5, IFT25, SPRR2F, LMO7, ARHGAP12, PRKAA1, RBFOX2, SLBP, DLG3, NEK6, RTP4, NF1, DMD, NDUFA6, SPP1, SNRNP27, POLR2M, COLGALT2, FABP4, CRMP1, LRRFIP1, IFIT1, FRRS1, RPS13, ARHGEF35, TLN2, CENPP, TFF1, MAK16, SPRR2B, POLK, LAMA2, TRIM5, TRIM13, IFT81, NDUFC1, MYO5A, WDR83OS, RPS18, DCP1B, POLR2H, COXFA4, GTF2E1, ADAMTS9, IL36B, CREG1, GNB4, PSMD12, ATG7, UNC13B, AMOTL2, NFIC, UQCRH, STAM, SAMD9, DHX32, SDCBP, CCL3L3, DZIP3, CETN2, PCM1, NOS2, ATAD2, GNA11, COX14, PRSS23, CNOT2, MED21, SDAD1, DTX4, TXNRD1, NRXN1, ASPN, PNPLA3, SOS1, WWTR1, KIF3A, RAPGEF4, SUPT16H, CXCL2, LY6D, VEGFB, NME7, PPP2R3A, LAMTOR3, TEAD3, KPNA3, CP, GLI3, NDUFB8, RPS11, TCHH, RPL36, FRS2, BMS1, NEK2, EDN1, PKNOX1, RHOV, EXOSC4, PUM2, KNDC1, ATP5MF, DYNC2H1, FGFR1OP2, PRKN, LAMTOR5, FGF20, EEF1B2, UBE2E1, ITGB8, NUCLEOLIN, DAPK1, RPL26L1, RNF8, PSMA3, LONRF2, COX6C, MRPS31, CCP110, PURA, DENND4C, CWC27, C1QB, KIAA2012, RPS19, EIF4EBP1, RPL22, DST, GSK3B, MRPS10, LCE3E, KALRN, RPS15A, INTS7, KRT4, ATP5F1C, AIM2, CCR1, STAM2, AKAP9, MT-ND3, RRAGA, TACC2, FBXL13, PPIL6, UBE2Q2, C1QA, WDHD1, SF3A3, TOPORS, PAPSS1, RPS15, POLA1, NFIA, MRPL39, TCF12, NDUFA5, CXCL16, ADORA3, MRPL51, ESCO1, TAF9, DMBT1, GRHL1, PLAU, RAB23, RGL1, LCE3A, TYROBP, SGPL1, COMMD6, SSBP1, IDH1, USP46, B3GNT7, IGFBP5, UBE2W, ZNF420, RPRD2, OTUB2, IL1R1, GTF3C6, IL36G, TFF2, MRC1, PRKRIP1, MSR1, BET1, DSG2, BLZF1, ARHGAP21, RAB1A, RPS16, MRPL42, NUCKS1, MT-CYB, LIMS1, RNF7, CEACAM3, ADCY6, CDKN2AIP, PDE9A, RBBP8, ITCH, HOMER1, DCUN1D5, EGR1, TANK, TMSB4X, SPRR2A, ACTR3C, NDUFS4, PFDN5, IL2RA, PSMG2, RPP25, RRAGB, ABCE1, ATP6V1D, ATP6V1F, DEPTOR, TEAD1, SYN1, GTF2H2, SPRR1B, LAMA3, RPLP2, CEP290, SLC27A2, VMA12, SUCNR1, SKIC3, MZT2B, CARMIL1, ROMO1, GPNMB, NDUFB4, DCPH1, PRKAG1, CTR9, ZW10, TCTN1, CNTN5, EIF5B, NEURL2, CAV3, FRK, RPL13A, DOCK7, FCGR3A, HLA-DQA2, RSAD2, SERPINB2, GPN3, RPS8, DPYSL3, ARHGAP5, MMP19, PRKAG3, TRMT1L, UTP4, GOLGB1, IL18, RPL27, PTGFR, F2RL2, SNUPN, PPARG, CHST4, FERMT1, RNF217, FAM120B, GNA14, SAA1, ITGB6, CXCL9, OTUD7B, TP63, CLIC5, IL17RD, NCOA2, NUFIP1, PEBP1, TCEA3, CCR5, POU2F1, EXOSC10, PTGER3, DNAI3, RPL37A, ATP5MC3, CASP3, LGR4, CDC42BPB, TPT1, DTX3L, VDAC1, CDC5L, DYNLT1, GTF2B, NDUFA12, MED7, TFB2M, EPB41L3, SERPING1, MRPL27, ZCCHC10, RPS14, LDHB, CCN2, CUL5, HSD17B4, EIF2S2, IFT22, RAP1A, DDO, LAP3, IFT54, HIPK2, ARL13B, CPM, RPS4X, NKAP, CEP83, HERC6, ANAPC11, ALMS1, TRIM24, ELOC, DDX60, CLDN3, CXCL11, RPS20, XRN1, BDKRB2, PRPF40A, MTREX, WASL, MRPL45, TPD52L1, ECT2, NRXN3, SNU13, AGGF1, CUL3, ACADM, SSTR2, SSR3, RPL7L1, RRAGD, MUC15, SRGAP3, RPS29, C8B, RNF181, RIGI, VLDLR, OMD, A2M, MUC21, PIK3R3, DYNLT3, TLL1, NET1, PAFAH1B1, SAMD9L, CEP89, NFIB, CMSS1, AK7, HECTD1, MAPK6, GEMIN5, TMEM67, POLR2L, FFAR4, EDN2, NPNT, KCNQ3, MPDZ, DAB1, SOX2, MPHOSPH6, PIK3C2A, RHEB, SUOX, ATP5ME, CKAP2L, ITSN1, NCK1, DYNLT5, DCLRE1C, CASP5, RAB42, DCLRE1B, KMT2C, SMNDC1, LIG4, EGR2, DYNLL1, THSD1, NOL7, LPAR1, PKP3, AP3B1, CD44, UTP14A, DOCK1, UQCR10, CCL3, CEACAM6, DAB2IP, CARF, RYK, PHC3, TTC8, CCND1, MYB, MYO9A, ESRP2, LYPD5, ME1, COX6A1, FUCA1, C6, UBE2F, KCNJ10, MDH1, MTNAP1, EIF4G2, ATL3, STARD13, COP1, TRIM68, RPS6, AXL, SPRR1A, NAA15, DCTN6, RPS12, INTS6, P4HA1, TCF7L1, FBXO30, RFC1, CLDN1, LIN9, CWC15, PPP1CC, SNRPB2, IRF2, ARHGAP42, LMO4, MUC5AC, FBXO25, ELP3, ATP6V1A, KIF3B, KRT13, ANK3, ETFRF1, ATP5F1E, EDNRA, HSPA8, MRPL58, UTP3, UTP25, MRPL17, TPR, YEATS4, GALNT5, SYCP3, COL15A1, NIFK, CHM, TADA2A, CREM, KLK1, GTF2H5, SLK, EMG1, PPL, ZNF622, TXNDC12, HAUS2, CLDN23, METTL21A, WDR33, SPRR2D, ADORA1, LGMN, C3AR1, DNAH7, S100A13, MOSPD2, FBXL22, TIAM2, LPIN3, CSTA, FMOD, FZD6, LYPD6B, PPA2, PRKCI, PALB2, ITGA8, PKP1, TPM2, NTRK3, PMP22, CHEK1, TNFSF13B, OAS1, HSP90AA1, ASXL2, TAOK1, PPA1, CXCL3, NDUFS6, CFH, CD274, SREK1IP1, IFIT5, RAB3C, FABP5, PLPP2, PIR, ADCY2, RPL24, TRIM21, RAB38, CXCL6, MASTL, ERBB3, KDELR3, RPL7, CEP162, CD80, RAB39A, CEP76, ABCA13, STAT1, PSMB7, LPL, AP4E1, TP53BP1, TNNI2, IGFBP3, ATP1B4, OAS2, EPHA2, MRPS18B, ACACB, POT1, MT-ND1, IFI6, DYNLRB1, IFIT3, COPG2, PRSS21, SCARB2, POLR3C, KLHL41, BRD8, EIF1AX, SPTBN2, CLIP1, IFT70A, GNAI1, PARP2, MRPL57, CNOT1, ITGB4, LDHD, MRPL18, GNL2, MRPL48, TAF9B, ENAH, SSR4, TPD52, MUC16, CC2D2A, CFTR, TGFB2, RAB7B, RHOQ, BICD1, RAB36, PHYH, SACK1D, TOMM7, FGD4, PSMB1, RIOK2, ARHGEF3, GPR84, BIRC3, RPS25, PAQR5, ESF1, KRT15, CCNA2, SH3D19, PYCARD, NRG4, SNAPC5, OPHN1, MAP1B, CEP192, MX1, PSMA7, IGSF6, MMP1, FLG, POLD3, MRPL1, OLA1, NLRC4, PTPRK, ACOT4, GTF2H1, SPRED1, DCTN4, STON2, PSMC2, ATP5MC1, APC, LCE3D, LDHAL6B, VPS29, GNGT2, FLT1, SPRR2G, CLDN4, EIF2S1, MTIF3, OSBPL1A, IL1B, ZNHIT6, PTPN13, SNAPC3, FNBP1L, MCTS1, MT-ND6, MRPS5, KRT6B, SORBS3, CXCL1, FCGR2A, RAB8B, ARHGAP25, FKBP15, XPO1
Column: 41598_2021_86002_MOESM5_ESM.xlsx-All_tissues-Unnamed_11
Caption: and the number of associations connecting members of different clusters to each other (Fig. **4**)  Supplementary Information 5

Genes (1139): ETS1, UBE2J2, RHO, ICAM5, DHX15, MGAM, CHTOP, INTS5, TFE3, HBB, SMARCB1, DDX39B, PRKCSH, CD3D, ASB1, FCHO1, DDOST, BIRC5, CD2, DGAT2, PPP5C, ATP6AP2, IGSF8, TRIM35, SPSB2, ATXN7, PLD4, COL5A3, QSOX1, IL6R, SNRNP200, CTPS1, IRF1, PSMF1, ITGA5, PDCD11, VCAN, SFI1, ERCC3, FBXO41, PTGDR, DHX37, ADCY7, SOCS5, PPP2R2D, CHST15, NOXA1, CPPED1, AZU1, BCL3, PTAFR, ANKRD9, USP5, AGTRAP, CBX4, RARG, EIF3G, JAG1, DPP7, JUNB, EIF4G1, MRPS26, CYB5R3, PPP2R5A, RRP8, TNFRSF25, NR4A1, RAB24, IL12RB1, NLRP1, ARSA, GRN, KDM4B, PFKM, ITK, SNRPB, RGS6, CARD11, CARD9, PLD3, RBM34, STX1A, CDC25A, STIM1, JUND, GP1BA, FCF1, GHDC, ITGA6, FADS1, DOK2, TYMP, ERCC2, MBD3, PSMD3, AP1B1, KAT2A, POM121, TRAF2, TAF6L, SLC3A2, FOSB, ARF3, GALNT2, LILRA2, SART1, SNAPC4, CENPO, CHERP, CHPT1, GPER1, MRPS2, LTA, TGFB3, MAPK11, SPI1, KIFC2, ITGB3, TXNDC5, GSDMD, SF3A2, GAK, P3H1, HBA2, INPPL1, ZSWIM8, NOC2L, LILRA5, SCN1B, RNF41, HLA-E, HBS1L, TAP1, MMP25, TOR1B, TGFB1, PLK1, ARPC4, LIMD1, AKAP8, SSTR3, POLR1B, RNF182, TXK, SLC15A4, RRAS, PDIA6, SERPINF2, HLA-B, SUGP1, S1PR5, GAPDH, NRCAM, ZYX, ZBTB16, DDX49, NOC4L, TAF8, PXN, TCF3, PIK3C2B, ZMYND8, COLGALT1, TAF6, GRK5, STX5, SYT11, TCF7, RRP9, PRORP, KIF2C, ALYREF, TAF10, ASF1B, MGRN1, PSMB10, ITPR3, PRR5, GAS6, IL4R, HLA-DOB, AGPAT2, NEK9, CXCR1, EEF1D, B3GAT3, LCAT, UHRF1, GIPR, ADA2, SRCAP, NKIRAS2, POU2F2, PRPF19, SETD1A, SIAH2, CUL9, GNAO1, IL7R, GPR132, HNRNPA0, CD1C, ZNF282, GPR68, MRPL2, AKR7A2, PYGO2, MAPK8IP3, KAT5, ZNF687, PPIL2, USP15, S1PR1, RAC2, ACIN1, CREB5, RCC1, MRPS34, STK10, COPS3, TMED3, USP11, MAF1, GPR55, EBF1, SOCS3, UBE2O, TNFSF13, POLR2G, ENTPD1, SLC11A1, POLD1, YPEL5, C4A, CPT1A, PRKCD, NLRC3, GDI1, TIAL1, PNPLA2, BMX, SMG9, DVL3, LDLR, LILRA6, MXRA8, CLTCL1, HDAC10, AP2A1, AGPAT1, PAN2, ARHGEF7, COG1, LMAN2, CD93, SUDS3, PHC2, HDAC6, VAMP2, SHISA5, FZD1, NOD2, NBEAL2, PRKACA, CLCN6, EXOSC2, DENND1A, CSK, LTBP4, HBG1, FBXO9, TBXA2R, GNB5, TTBK2, DHX16, GCC1, ARAF, PABPN1, ATF3, CENPH, TAS1R3, DGAT1, LAMC1, TYK2, PTPRS, PI4KB, SREBF2, CD79A, INTS8, PELP1, EIF4E3, PDIA3, COPE, USP19, MPRIP, DYNC2I2, PPAN, PLEC, SAP30, IL12A, SSNA1, HVCN1, FOXM1, KIF26A, INO80, MFGE8, TRAPPC1, STX17, PI4KA, USP22, PGRMC1, KLHL21, TUBB4B, NOL9, GET4, RAB44, SLC2A3, WASF1, MYBBP1A, DDB1, SIAH1, VCPKMT, FANCC, PFKP, IKZF3, HBQ1, OXER1, SEC24C, HIP1R, FCAR, COL6A2, FBXO6, RAB11B, TRAPPC5, GEMIN4, VPS52, S1PR4, AGRN, FRAT1, AGFG1, APAF1, KCNH3, NPLOC4, NELFB, SMARCD2, NFKB2, SPHK2, HSF2, RAB11FIP3, BPGM, GNAZ, RGP1, FRAT2, VWF, PLOD1, PDCD1, IRAK2, HLA-G, ICAM3, IP6K2, SHC1, CD247, GLIPR1, EXOSC5, COL9A3, HGS, PSAP, SCNN1D, LDLRAP1, PRKCQ, IGF2R, TRIM71, TRAT1, TEP1, POLR1F, TKT, KCNC4, GNAI2, PTK2B, PACSIN1, ADCY9, FBXL8, RPS6KB2, DYNC1LI2, HPSE, CYFIP2, VHL, GRAP2, FOXP3, JUN, RAB27A, NOP53, STK11IP, APRT, VAV2, NME4, GGCX, STAT5B, ARID1A, MRPL44, FBXL19, MAGOHB, TOM1, CX3CR1, FOSL2, CHPF2, PPP1R15B, TMEM115, BCL9L, TLE5, WDR18, TRAF1, NCAM1, RRP12, DIABLO, MYBL2, P2RX1, PTX3, IL2RB, ITGAL, LAMA5, ANK1, B3GAT1, PEX1, ORAI2, IRS1, SPTB, FSTL3, HELZ2, ADCY3, LEF1, LPCAT3, PRNP, PTPN6, CCT7, SURF6, HNRNPA1, ARFGAP1, MAP3K11, NFATC2, RAB37, PHF1, RNF126, SRSF9, CD2BP2, GRB10, PLCG1, TUBA4A, SF3A1, CCDC22, SLC44A2, CFL1, ESRRA, TADA3, DHX9, TRIM41, KLHL11, GPS2, UCKL1, HCLS1, GNG2, ACP3, EME2, IGLL5, PYGB, GALNS, KIF20B, MAP3K3, TNFRSF13C, PTGS1, E2F4, GNG7, TLN1, UBE2G2, PCBP4, S1PR3, PREB, F2R, MCL1, ERF, EIF4A1, TOLLIP, SSRP1, PAX5, TLE1, ITGA7, FAAP20, ENO3, MED24, RNPS1, RPS9, BHLHE40, DVL2, BAD, ADGRG3, EPN1, NFE2, RARA, MTG1, EIF4H, SMG5, MAGOH, FBXW8, RAB32, MLLT1, PFKL, TMC6, HIC1, BIN1, PDE6B, ACLY, PIK3R6, FEN1, ARHGDIA, E2F3, RRN3, ADGRA2, RASGRP2, SNAI1, DDX23, PPP1CA, PHF5A, RAB43, VPS51, AGO4, RAB1B, FRMPD3, MAFF, KMT2B, SH2D1A, RILP, ATP6V0C, UBE2H, MAPK14, UBE2V1, PKM, LPCAT1, GYPB, CFP, SRSF5, BACC1, GATA3, KCNH8, TNFRSF1B, ZFPM1, HPS1, GORASP1, WAS, KHSRP, E2F2, SYK, CDK6, CBX6, MED15, RAE1, BAG6, NOL6, DNM2, PTGES2, NHP2, MAP4K1, IL12RB2, RGS9, PLD2, SENP3, TRIM10, CTSA, ENTPD4, MTA2, UNKL, HRH2, NCSTN, GPR183, CDK11A, SRSF6, DVL1, TRIM11, MAP3K10, INTS1, RPL29, BST2, KLC1, KLHL25, SUPT5H, POLDIP3, PQBP1, LTBR, AKT1, RNF123, CAPN1, RPS17, PLIN3, PPP1R9B, GAA, EREG, SQSTM1, GRK2, PCBP2, CSGALNACT1, MKRN1, TRAF7, KCNAB2, NR1H2, GUK1, ANAPC2, HDAC9, VIPR1, RAD18, RUNX3, ARIH2, EHMT2, CNKSR2, TAB1, ENO2, CDK2, P4HB, FES, MCM4, DNASE1L1, YOD1, ITGAM, CPSF4, FZD7, UBA1, PPP1R15A, CCND3, CCND2, CD36, MAP2K6, NOTCH1, PSME3, CDK4, CMTM6, LPCAT4, ELL, UPF1, C6orf120, TMEM63A, CTSZ, VNN1, CPNE1, GMPR, PTDSS2, CNN2, BCL2L11, LDB1, NFKBIB, LLGL2, HCFC1, AP2M1, PSMD2, ORM2, NFKBIA, UBE2M, PSMA2, PTP4A3, TMEM129, CXCR4, NFAM1, PLCB1, PPBP, SRSF10, PTGER4, RELA, MIB2, DPF3, ATP11A, MRPL54, U2AF1, NME2, TRIM62, CSNK1E, PPP2R5B, LIN37, MRPL28, GATA1, RAB3D, MMRN1, MEX3C, CCNB2, RAB11FIP1, LTB, KLRC2, CLEC1B, MSH5, HDAC5, WDTC1, SELENOI, FANCA, MAPRE1, DDX47, PTPRA, CNR2, BAZ2A, SMARCD1, P2RY10, TMED9, SF3B4, SYNGR1, CDA, IL10RA, F2RL1, EVL, TNFAIP3, HDAC4, FYN, IRF9, HBD, UNC13D, FBXL5, U2AF2, HNRNPUL1, GRIN2C, STAT5A, THOC3, PACSIN2, CPSF1, FANCI, MAN2B1, ZWINT, ERAL1, RNF187, SPTA1, NXF1, TUBGCP6, LSP1, CCR7, CKAP4, BTLA, NUCB1, ENGASE, RXRA, ITGB2, HNRNPL, TRIM46, PTPRJ, MAP2K7, CYTH4, PUF60, WNT11, GIT1, SYMPK, JAM3, GRWD1, HDAC7, YKT6, PTBP2, HLA-C, ITGA2B, INPP5D, CD3E, HBEGF, PDGFRB, CD33, HNRNPH1, HERC2, TBL3, PARVB, IRF5, IMPDH1, HJURP, UPP1, ACTL6A, POLR2E, KIF21B, FBXO31, RAB39B, KDM6B, GPBAR1, AHSP, KCND1, SLC2A14, PEMT, MAFK, RBL2, FCER1A, CDCA5, KLHL22, GLYCTK, CUL7, KSR1, PPP2R5D, PPP2R1A, LAMB2, SIRT2, NAPB, TRPM2, CLP1, ZMAT5, RPL17, KLC2, GRM2, HLA-A, BIN2, DMAP1, RBM5, TAL1, CYBA, EIF3B, POR, TROAP, NOTCH4, SH3BP2, MAP2K3, VPS72, CSF2RB, EEF2, IRS2, UBXN7, RAB6B, ARFGAP2, PCYOX1L, RELB, CDCA8, NMUR1, LILRB2, RABEP2, AMPD2, RASGRP1, RNF25, KCNQ1, TRA2B, TGFBR3, DCTN3, ORC1, NOP9, ARL8A, SURF4, AAAS, EPOR, NT5M, TRIM8, MTA1, LRG1, ACSS1, CD1D, FBXL16, POLD4, CD3G, CST3, PKMYT1, PPCDC, GPSM1, HBP1, RNF144A, ING3, SRRM2, MRPL4, CD4, AXIN1, GRK6, TEX264, IRF8, CXCR3, UBXN6, BAHD1, NCAPD2, LAT, RAB30, NUP210, PTBP1, BCL2L1, MAP3K14, CD79B, UBTF, FUS, ACTG1, BUD23, PIAS3, SRF, CDK9, P2RX5, STAT6, FLNA, STX10, DDX39A, SLCO4C1, BLK, SIN3B, EPHA1, ALDOA, ERBB2, BTG1, PARP1, MRPS25, OAZ2, CTLA4, GATA2, PDHA1, KMT2D, PTPN7, AKT2, DNAH8, CD8A, DDX5, MLC1, ACTR1B, MEF2D, BCL6, EFTUD2, VCP, ATP23, IPPK, INTS3, DNAJC5, DIAPH1, MFN2, TAF1C, ENO1, GSK3A, SH3GL1, BST1, BSG, CLU, CSNK1D, XAB2, THBS1, CLCF1, ANO6, F13A1, MED25, TRMT6, SERPINE1, PER1, IFITM1, MYLIP, KLRD1, RAF1, SF1, HNRNPH3, STAT4, SLC27A1, PF4, PRCC, RXRB, PIK3R5, XRCC3, ACTN4, AURKB, PKN1, COL9A2, FAAP100, MS4A3, FLT4, ADAM8, ENTPD6, CARM1, MEN1, RIC1, PDE4D, GABBR1, KLHL3, AMER1, CDC34, ICAM1, HMG20B, F2RL3, SNCA, PGAM4, DNM1, PTGIR, RBMX, IRAG2, ITGB1, CEP78, HAUS5, PLXND1, DET1, NUMA1, PHF12, TGOLN2, FASN, CD1A, CD47, CCL5, CCNF, HNRNPK, WDR74, IPCEF1, TUFM, MCM2, INTS11, STUB1, COL4A4, DCTN1, ZAP70, MAPK3, PFDN6, LILRA1, PWP2, STX16, FBXW4, FOLR3, CD19, USF1, ASPSCR1, CD244, MRPL32, CHTF18, ANAPC5, FERMT3, ARF5, FPR1, DDX54, CACNA1I, U2AF1L4, AP1M1, THRA, E2F1, EPS15L1, CDC20, AGMAT, ITGA4, NTSR1, RANGAP1, MAMLD1, RPP21, MBTPS1, ADM, EIF3M, C5AR1, COMMD10, TSEN54, SH2B2, SUV39H1, NAPA, RABGEF1, PPIB, CD28, POLE, RDH5, MPO, ASB6, JAK3, TNFRSF13B, CAMK4, NECAP1, MAN2A1, IL27RA, CTDP1, NCOR2, WNT10B, CD40LG, KCTD7, TMEM179B, MSN, LTBP1, CACNA2D2, MCM5, PRKCH, F5, TKFC, IGF1R, PPP3CA, QPCT, SNRNP70, NRG1, CENPK, PNP, IFNG, TKTL1, PSMA6, SETD1B, COPA, TSC22D3, TNXB, CANT1, CD300A, IKBKE, GTF2F1, NLRP3, IL21R, BNIP1, LPAR2, FBXO7, SCAP, DDX21, TESPA1, EGF, LPAR5, HBA1, FZR1, LTB4R2, KLC3, AGO2, CTNNB1, MMP9, ARK2C, LCK, KLRG1, SRRT, CHPF, SELP, CTDSP1, CD8B, PPP3R1, FEM1A, UBE2S, DOHH, CDCA3, TSC2, DNM3, PTGER2, EZH2, DHX38, SMARCD3, ITGB7, HBG2, AREG, UBA7, ACAA1, OPRL1, GP6, SEC16A, SLA2, PES1, MPIG6B, SNRPA, CAPZB, PCBP1, PRMT1, MDM4, ORMDL3, TSPAN14, MAP2K2, IL11RA, UBB, POLR1A, NDE1, KCNH2, CCR4, CEBPA, CD160, MC1R, MATK, COL11A2, RABGGTA, IRF3, FBN2
Column: 41598_2021_86002_MOESM5_ESM.xlsx-All_tissues-Unnamed_13
Caption: and the number of associations connecting members of different clusters to each other (Fig. **4**)  Supplementary Information 5

Genes (265): HMOX2, PQBP1, HELZ2, LCN2, EDN1, ATP5F1A, PARP14, PARP9, GAS6, P2RY2, DHCR7, PML, PPIB, COL12A1, POU2F2, MSN, MRPL17, VNN1, IFITM3, NFKB2, LAMC2, PSMC3, IRAK3, IER3, IRF9, TUFM, TUBA1B, TUBA1C, FSTL3, PI3, MRPS21, BST2, IFIT3, SPRR2B, EPHA2, CBLC, TRAF3, IL7R, SPRR2G, BID, MX2, THSD1, DTX3L, CCT5, MST1R, FUT2, ATF4, IFI44L, CXCL8, PRMT1, PDGFB, HCAR2, TMEM132A, TICAM1, RRP12, IL1B, PLAUR, PSME2, IVL, P2RY6, KRT23, NFKBIE, CDA, MX1, ANXA6, TGM1, RIGI, TUBB4B, RRP1, LYN, COPG1, NUP93, EIF4G1, SERPINB2, CXCL16, SH3PXD2B, TRIM25, PLD2, IGFBP3, PLAU, ASB2, CTSC, IDI1, TRIM21, DUSP1, B4GALT1, IFI6, FN1, S100A9, UBE2L6, TNIP2, ISG15, DUSP4, OAS1, HMGCS1, STIP1, SAMD9L, STAT2, MSLN, TNFRSF10A, SLPI, STK25, HCLS1, BIRC3, DDX41, IFI27, PCSK9, ADAR, TGFA, LDLR, SERPINB8, HLA-B, TAP1, PWP2, PFDN6, CXCL5, NFKB1, NFKBIA, RANGAP1, GNA15, IFITM2, IKBKE, SPRR2D, SPRR2A, FLNB, GCN1, UCK2, LGALS3BP, OTUB2, GNA12, CDC25B, TUBB2B, HERC6, TUBA4A, THBS1, NUDC, RELB, KRT17, IRAK2, IFIH1, CSNK1E, RUVBL2, KRT4, FDFT1, CXCL3, E2F4, TYMP, STAT1, SAMHD1, TUBA1A, DDX23, SAT1, BCL3, PPP1R15A, ABR, PSMB9, COL8A1, LAP3, PSMD8, SMAD3, GTPBP2, ACTN1, TUBB, HDAC7, ACLY, SQLE, FUT3, PRSS3, RRP9, ADAM8, MMP13, S100A8, NECAP2, ASB6, VEGFC, TNFRSF10B, SH3KBP1, IFNGR1, ADRB2, C3, SOCS3, CSTA, SEC13, BCL2A1, CSTB, SERPINB6, GALE, ICAM1, DAPP1, ETS1, TNFAIP3, KRT18, IL1A, PSMB8, MMP1, SPRR2F, IFNGR2, PARP12, CSF2, STAT5A, IFI44, CDC37, MMP9, KRT6B, SPRR2E, NFKBIZ, CSF1, TLR2, CES1, HSP90AB1, PSME1, UPP1, LYPD3, FDPS, IFITM1, PPP4R1, PPP2R1A, CXCL2, MAP3K8, PTGS2, CCT7, ZP3, ULBP2, CDC34, LAMB3, PDCD11, YBX1, PSMD2, MAP2K3, SAA1, KIRREL1, VEGFA, IRF7, IFIT1, NCF2, ANXA1, B4GALT2, TRIM14, LSS, PTAFR, IL6, MYC, SPRR1B, OAS3, OAS2, SPRR1A, EFNA1, IL1RN, TUBG1, TUBB2A, YWHAG, CCL20, STK10, MAPK3, EIF3I, KRT24, MMP10, S100A12, CCNA2, INHBA, CXCL1, LPXN, TNC, ITGA5, BHLHE40
Column: 41598_2021_86002_MOESM5_ESM.xlsx-All_tissues-Unnamed_16
Caption: and the number of associations connecting members of different clusters to each other (Fig. **4**)  Supplementary Information 5

Genes (19): RSAD2, SAMHD1, CCR1, IFI35, OPN3, GNG5, FPR3, IRF5, CXCL10, S1PR3, IRF8, MX1, HEBP1, GPER1, IFI6, CCR2, ADORA3, MT2A, IFITM3
Column: 41598_2021_86002_MOESM5_ESM.xlsx-Myeloid_subclusters-Peripheral_blood_PBMC_myeloid_monocyte_subclusters
Caption: and the number of associations connecting members of different clusters to each other (Fig. **4**)  Supplementary Information 5

Genes (6): IFI44, OAS2, OAS1, OAS3, OASL, CMPK2
Column: 41598_2021_86002_MOESM5_ESM.xlsx-Myeloid_subclusters-Unnamed_1
Caption: and the number of associations connecting members of different clusters to each other (Fig. **4**)  Supplementary Information 5

Genes (23): ALDOA, NIPA2, CTSS, HLA-DQA1, C5, IDH1, CTSD, HP, CTSH, TMT1A, MMP14, HLA-DRA, LTA4H, FCGR1A, CTSL, MMP17, CTSB, CYFIP1, CFP, CSTB, ASAH1, SGMS2, GALK2
Column: 41598_2021_86002_MOESM5_ESM.xlsx-Myeloid_subclusters-Unnamed_2
Caption: and the number of associations connecting members of different clusters to each other (Fig. **4**)  Supplementary Information 5

Genes (7): CARD16, NLRC4, PTBP2, CASP1, NLRP3, MLKL, IL18
Column: 41598_2021_86002_MOESM5_ESM.xlsx-Myeloid_subclusters-Unnamed_3
Caption: and the number of associations connecting members of different clusters to each other (Fig. **4**)  Supplementary Information 5

Genes (22): TLR5, C1QB, CD14, S100A9, MPEG1, IRAK3, C1QC, IRAK1, TLR2, C2, S100A12, C1QA, MRC1, MYD88, CCDC47, TLR4, IKBKE, MARCO, ALOX5, S100A8, LY86, CD180
Column: 41598_2021_86002_MOESM5_ESM.xlsx-Myeloid_subclusters-Unnamed_4
Caption: and the number of associations connecting members of different clusters to each other (Fig. **4**)  Supplementary Information 5

Paper: PMC8007747 (part 2 of 4)
